Gene lists read by software from the paper's tables and supplementary files (Rummagene). Names were converted to human gene symbols, whatever the organism studied; row order is not kept.

Genes (37): ACOT2, ACTB, ATP5F1B, CAPN1, CAPN2, CAPZB, CASP3, CASP8, CAST, CRYAB, DES, DGAT2, DNAJA1, ENO1, ENO3, HSPA1B, HSPA8, HSPA9, HSPB1, HSPB6, HSPD1, LDHB, MDH1, MDH2, MYH1, MYH2, MYL1, PARK7, PGM1, PRDX6, SCD, SOD1, SOD3, TNNT1, TNNT3, TPI1, TPM3
Column: TSWJ2016-2185323.nxml--Gene_name
Caption: analysis revealed biomarkers of sensory attributes including juiciness and flavour in Charolais young bulls (**Table 2**)  Expression markers of tenderness, juiciness, and flavour in the longissimus thoracis of young Charolais bulls (adapted from [9])Upregulated transcriptsC:6970CACNA1CCbr2CCNA1CGREF1CPT1BFLJ12193Ireb2JMJD1BLAMA3MPDZNDUFB4Npm3OTORPRKAG1PRRX2TRIM55Downregulated transcriptsCSRP3DNAJA1

Genes (13): CACNA1C, CCNA1, CGREF1, CPT1B, CSRP3, DNAJA1, KDM3B, LAMA3, MPDZ, NDUFB4, OTOR, PRKAG1, PRRX2
Column: TSWJ2016-2185323.nxml--Symbol

Paper: PMC4811623
